Paper: PMC13807787
Gene lists read by software from the paper's tables and supplementary files (Rummagene). Names were converted to human gene symbols, whatever the organism studied; row order is not kept.

Column: v1.xml-Table_13-Criterion
Genes (6): C2, C3, C4A, C5, C6, C7
